Gene lists read by software from the paper's tables and supplementary files (Rummagene). Names were converted to human gene symbols, whatever the organism studied; row order is not kept.

Genes (27): AR, CDK1, EPX, GPX1, GSS, GSTP1, KLK3, LCK, LPO, MAPK1, MAX, MYC, PBK, PRDX1, PRDX2, PRDX3, PRDX4, PRDX5, PRDX6, PXDN, STK4, TXN, TXN2, TXNDC12, TXNRD1, TXNRD2, TXNRD3
Column: 12967_2021_Article_2792.nxml--Genes
Caption: alterations in HCC were monitored by cBioPortal (Fig. 4a). The results revealed that in 37**2**  The type and frequency of PRDX gene family neighbor gene alterations in hepatocellular carcinoma (cBioPortal)ARCDK1EPXGPX1GSSGSTP1KLK3LCKLPOMAPK1MAXMYCPBKPRDX1PRDX2PRDX3PRDX4PRDX5PRDX6PXDNSTK4TXNTXN2TXNDC12TXNRD1TXNRD2TXNRD3

Paper: PMC7995729
